Paper: PMC12235068
Gene lists read by software from the paper's tables and supplementary files (Rummagene). Names were converted to human gene symbols, whatever the organism studied; row order is not kept.

Column: EM-66-243.nxml-TABLE_2-Gene_symbol
Genes (8): ADRA1B ALAS1 CYP1A1 CYP1A2 EYA2 PCSK4 PDE9A TIPARP
